Paper: PMC5508558
Gene lists read by software from the paper's tables and supplementary files (Rummagene). Names were converted to human gene symbols, whatever the organism studied; row order is not kept.

Column: v1.xml-Table_2-Unnamed_0
Genes (10): MMP10, MMP12, MMP13, MMP2, MMP3, MMP7, MMP9, TIMP1, TIMP3, TIMP4
